Gene lists read by software from the paper's tables and supplementary files (Rummagene). Names were converted to human gene symbols, whatever the organism studied; row order is not kept.

Genes (282): APH1A, ERN1, PIK3CA, DAPK1, IRAK4, CHUK, PDE10A, KCNMA1, DAPK2, LDLR, GRM5, PPIA, MAPT, PSEN2, PSEN1, CYP26B1, WNT3A, EIF2AK3, CTSL, MAPK11, MAP3K12, CSNK2A1, SMO, PLA2G2A, CAMK2A, GRM2, DYRK1A, CASP6, GBA1, MDM2, ALOX15, ALOX5, PPARG, CYP2D6, MAPK9, EPHB2, PIK3CG, RASGRP3, AXL, PREP, NAE1, GLO1, PYGL, CDK2, GABBR1, ADRB3, CSK, TUBB3, RELA, HTR1A, PIK3R1, GRM4, IKBKB, ASAH1, F2, CNR2, PLK4, HEXB, CREBBP, NCSTN, GABRA3, SSTR2, ACHE, GSK3B, DRD1, CYP24A1, ALK, RXRA, NEK6, CCND1, DRD4, MAP2K1, CDK5, VCP, ALOX12, CASP7, STAT3, ICMT, CHRM1, BTK, ALOX5AP, TUBB1, ESR1, NPY5R, TACR3, MEN1, SPHK2, LGALS3, HSP90AA1, CXCR2, CCKBR, MAPK10, PLAU, TGFBR1, HTR2B, CHRM5, PIN1, ADAM17, ADORA2B, ADK, ABL1, DDX3X, CHRNA3, IL6, PDGFRA, ST6GAL1, FABP3, MTNR1A, RGS4, FOLH1, CACNA1B, COMT, RPS6KB1, CBR1, CTSS, PTGES, MIF, LRRK2, EPHX2, PRF1, MAPKAPK2, HDAC9, GABRB2, CHEK2, HDAC5, MAOA, APP, MME, SLC6A4, FGF1, TNF, SQLE, HK1, ADAM33, RPS6KB2, ITGB2, PIK3CB, ROCK2, APEX1, ADRB2, ACE, CCR5, CHRM3, CHRNA7, ICAM1, CRHR1, ALDH2, MAPK14, DAPK3, NOS1, MAPK1, HSPA5, MAOB, RORA, NOX1, QPCT, ESR2, CFTR, PTGER2, PLG, PER2, SLC6A3, RPS6KA2, CHRM2, PDE4D, MMP2, CSNK2A2, CALM1, RORC, XDH, TRPC3, TYK2, ITGB1, HCRTR1, EPHA3, PTGES2, POLB, PIK3C2A, LGALS9, FEN1, TLR4, MPO, HMOX1, APH1B, JAK3, CASP1, HPSE, ECE1, LCK, TACR2, CTSB, PSENEN, TTR, TNFRSF1A, MPG, INSR, ADRB1, TLR9, NOS2, BCHE, RAF1, MTOR, NOS3, GLUL, AKT1, MMP3, BRAF, NTRK2, SHBG, BCL2L1, HSPA8, HK2, HEXA, OAT, FLT1, TSPO, CTSD, CASP8, ADRA2A, ABCB1, HTR6, RPS6KA3, ITK, PSMB5, HTR1B, FAAH, CYP19A1, GAPDH, P2RX7, SIGMAR1, HSD17B1, NR1H3, VEGFA, ARG1, HTR2A, MAPK8, TYMS, CDK5R1, ADAM10, NTRK1, CDK1, HTR2C, GUSB, CCL5, HTR3A, DPP4, CCNE1, ADORA3, PARP1, CD81, MAP3K14, EPHX1, PNP, TBXAS1, AR, PTGS1, CAPN1, CDC7, CTSC, MAPK3, ODC1, GABRG2, CCND3, PON1, CTNNB1, PIM2, TYRO3, CCNT1, NOX4, DRD3, PIK3CD, HDAC1, EDNRA, GSK3A, PTGS2, BACE1, MCL1, FKBP1A, CDC25B, CASP3, CTSK, PLA2G7
Column: Data_Sheet_1.xlsx-Table_S1-Unnamed_1
Caption: AD treatment were ultimately identified. The details of these 282 targets are provided in **Supplementary Table 1**  Click here for additional data file

Genes (119): PNP, IL6, MAOA, AKT1, PPARG, DRD1, ESR1, ABL1, ABCB1, CTNNB1, MTOR, CHRNA7, PTGER2, VCP, PSEN1, APP, MME, ICAM1, BACE1, NOS2, GSK3B, ACE, SLC6A4, FAAH, DYRK1A, TTR, ALOX12, CHEK2, NOS3, CFTR, MTNR1A, PIN1, CYP19A1, CXCR2, GSK3A, CDK1, MIF, PARP1, SHBG, TLR4, TLR9, HTR2C, LRRK2, LDLR, HSP90AA1, MPO, FABP3, CAMK2A, PTGES2, HMOX1, MAPK1, MAOB, DRD3, CNR2, MAP2K1, CAPN1, QPCT, PTGS2, MAPT, PLA2G2A, VEGFA, CTSD, SLC6A3, ADAM10, CHRNA3, PSEN2, FKBP1A, TACR2, NOS1, TNFRSF1A, ESR2, GRM2, CCR5, GAPDH, SIGMAR1, APEX1, RAF1, MAPK14, COMT, TNF, PLG, ADRB1, POLB, EIF2AK3, GLUL, HTR6, CASP3, PTGS1, HTR1A, PLAU, CDK5, FGF1, APH1A, ITGB1, HTR2A, PON1, CHRM2, DRD4, RPS6KB1, F2, MAPK3, ADAM17, CASP6, ACHE, RXRA, ADRB2, CDK5R1, ALDH2, BCHE, RGS4, FOLH1, ALOX15, CYP2D6, NCSTN, HK1, DAPK1, HSPA5, ALOX5, NTRK1
Column: Data_Sheet_1.xlsx-Table_S1-n_119
Caption: AD treatment were ultimately identified. The details of these 282 targets are provided in **Supplementary Table 1**  Click here for additional data file

Genes (62): CAPN1, PSEN2, CASP3, NOX1, CSNK2A2, ADAM10, RAF1, IL6, GAPDH, MAPK1, MAPT, CHRM5, GRM5, TUBB1, CHRM1, MAPK3, BRAF, ERN1, CHRNA7, PSENEN, PIK3R1, CHRM3, AKT1, PIK3CD, ADAM17, CDK5R1, CTNNB1, CSNK2A1, GSK3B, MME, PSMB5, RELA, APP, BACE1, TNFRSF1A, NCSTN, MAP2K1, CASP7, MAPK8, NOS2, CHUK, MAPK9, WNT3A, PIK3CA, NAE1, PSEN1, PIK3CB, CALM1, APH1B, NOX4, MAPK10, APH1A, EIF2AK3, CASP8, IKBKB, CDK5, TNF, PTGS2, TUBB3, NOS1, INSR, MTOR
Column: Data_Sheet_1.xlsx-Table_S1-n_62
Caption: AD treatment were ultimately identified. The details of these 282 targets are provided in **Supplementary Table 1**  Click here for additional data file

Genes (179): SQLE, SPHK2, TACR3, NPY5R, PPIA, FLT1, ALDH2, HEXB, ADRA2A, ITK, ADAM17, OAT, GRM4, PTGES2, HK2, PIM2, TYMS, CCND3, CTSK, MMP3, HEXA, ROCK2, ADRB2, CTSS, ALK, CD81, IRAK4, BTK, MAP3K14, CTSB, KCNMA1, GSK3B, PLK4, JAK3, ADRB3, CDC25B, MAPK9, CFTR, ADRB1, SMO, PNP, ADK, PLAU, RORC, PDGFRA, MDM2, MCL1, EPHB2, MEN1, TRPC3, MME, BACE1, PDE4D, CDK2, PTGS1, PLA2G7, ADORA3, GSK3A, PRF1, RGS4, CSNK2A1, RASGRP3, CCND1, PYGL, CTSD, DAPK3, HTR3A, ST6GAL1, HTR1A, RPS6KA2, CREBBP, CRHR1, EDNRA, CTSC, CHEK2, ITGB2, GUSB, HPSE, MAPKAPK2, TBXAS1, QPCT, GABBR1, GABRG2, ARG1, RELA, AXL, POLB, PTGES, ALOX5AP, CHRM2, MAPK3, HTR2B, NEK6, CYP19A1, ADORA2B, TACR2, FKBP1A, ICMT, CNR2, LGALS9, ODC1, HDAC1, GABRA3, CACNA1B, EPHA3, HTR1B, CDC7, CASP1, MIF, GLO1, MAPT, GABRB2, CCNT1, FABP3, LGALS3, NTRK2, PIK3C2A, TYRO3, FEN1, CSK, LCK, CCL5, TGFBR1, EPHX2, PIK3CG, CYP26B1, XDH, ASAH1, CCR5, CBR1, AR, CASP8, MPG, ICAM1, MMP2, SSTR2, RORA, HDAC9, PER2, ADAM33, PREP, VCP, MAPK10, EIF2AK3, CASP6, HMOX1, EPHX1, CCNE1, PDE10A, CDK5R1, CDK5, DPP4, HDAC5, CAPN1, DAPK2, STAT3, TSPO, CTSL, GBA1, HSPA8, RPS6KB2, P2RX7, CYP24A1, ECE1, TNFRSF1A, NR1H3, MAPK8, MAP3K12, BCL2L1, TYK2, HSD17B1, RPS6KA3, MAPK11, DDX3X, VEGFA, HCRTR1, NOS2, CCKBR, PIK3CD
Column: Data_Sheet_1.xlsx-Table_S1-n_179
Caption: AD treatment were ultimately identified. The details of these 282 targets are provided in **Supplementary Table 1**  Click here for additional data file

Genes (24): MAPK1, ADAM10, TNF, MME, CHRM1, GRM5, CYP19A1, CTNNB1, NCSTN, MAPK3, CDK5R1, IL6, ERN1, APP, NOX4, CHUK, BRAF, CASP8, GSK3B, CSNK2A1, CHRNA7, PTGS2, PIK3CA, COMT
Column: Data_Sheet_1.xlsx-Table_S2-Unnamed_2
Caption: AD treatment were ultimately identified. The details of these 282 targets are provided in **Supplementary Table 1**  Click here for additional data file

Genes (24): RAF1, TNF, BRAF, SHBG, PTGS2, NOS2, IL6, GSK3B, ABCB1, MAP2K1, CDK5, MAPK3, CSNK2A1, NCSTN, ERN1, PTGS1, CDK5R1, APH1B, APP, ESR2, TNFRSF1A, ICAM1, MAPK1, CYP19A1
Column: Data_Sheet_1.xlsx-Table_S2-Unnamed_3
Caption: AD treatment were ultimately identified. The details of these 282 targets are provided in **Supplementary Table 1**  Click here for additional data file

Genes (26): BRAF, RAF1, CDK5R1, APH1B, NOS2, CSNK2A1, MAPK1, PTGS2, PIM2, AR, PIK3CA, CDK5, NCSTN, HMOX1, CASP7, BACE1, GSK3B, APH1A, EIF2AK3, ALOX5, TTR, JAK3, TNF, NOX4, ALDH2, GAPDH
Column: Data_Sheet_1.xlsx-Table_S2-Unnamed_4
Caption: AD treatment were ultimately identified. The details of these 282 targets are provided in **Supplementary Table 1**  Click here for additional data file

Genes (30): PSENEN, CASP7, MTNR1A, PIK3CD, ALOX12, GRM5, BACE1, NAE1, CDK1, AKT1, CDK5, MTOR, NCSTN, CCR5, MAPK3, MME, CDK5R1, PIK3CA, APH1A, ITGB2, SQLE, CSNK2A1, PTGS2, TUBB3, CYP19A1, PIK3R1, TYK2, NOX4, CHRM5, MAPT
Column: Data_Sheet_1.xlsx-Table_S2-Unnamed_5
Caption: AD treatment were ultimately identified. The details of these 282 targets are provided in **Supplementary Table 1**  Click here for additional data file

Genes (29): ALOX5, GABBR1, CASP3, MAP2K1, POLB, HSPA5, CSNK2A2, TUBB1, CDK5, ALOX15, MAPK3, CTSD, CHRM1, APH1A, NCSTN, CSNK2A1, PSEN2, GAPDH, FKBP1A, NR1H3, PSENEN, NOS2, APH1B, ADAM17, PTGS2, PIK3CB, ALK, AKT1, ABCB1
Column: Data_Sheet_1.xlsx-Table_S2-Unnamed_6
Caption: AD treatment were ultimately identified. The details of these 282 targets are provided in **Supplementary Table 1**  Click here for additional data file

Genes (31): BCHE, APH1B, NCSTN, PIK3CD, ESR2, MTOR, MAPK3, GRM5, CHRM1, MAP2K1, PPARG, ALDH2, CHRM5, ADAM17, RAF1, BCL2L1, PNP, APH1A, AR, NOS2, BACE1, HMOX1, CASP3, ALOX5, AKT1, NOX4, PSENEN, FKBP1A, MAPT, CYP19A1, PSEN2
Column: Data_Sheet_1.xlsx-Table_S2-Unnamed_7
Caption: AD treatment were ultimately identified. The details of these 282 targets are provided in **Supplementary Table 1**  Click here for additional data file

Genes (24): APH1A, PSEN1, CSNK2A1, CAPN1, APH1B, FAAH, NOS1, PTGS2, NOS2, CDK5R1, PSENEN, F2, LRRK2, ABL1, BACE1, CALM1, ALOX5, CYP19A1, PTGS1, CHRM3, ESR1, ADK, CASP3, NOX4
Column: Data_Sheet_1.xlsx-Table_S2-Unnamed_8
Caption: AD treatment were ultimately identified. The details of these 282 targets are provided in **Supplementary Table 1**  Click here for additional data file

Genes (29): NOS1, PARP1, EIF2AK3, PSEN1, CSNK2A1, MAPK14, SIGMAR1, MAPK9, POLB, MTOR, APH1A, ACE, ESR1, IKBKB, CDK5R1, CYP19A1, CREBBP, PSEN2, ALOX5, BACE1, MAP2K1, PSENEN, CDK5, CDK2, BCHE, FGF1, ALOX15, PIK3R1, ADRB1
Column: Data_Sheet_1.xlsx-Table_S2-Unnamed_9
Caption: AD treatment were ultimately identified. The details of these 282 targets are provided in **Supplementary Table 1**  Click here for additional data file

Genes (29): PIK3CB, APH1B, NOX4, MAPK8, ALOX5, PSENEN, FOLH1, FABP3, TTR, BCHE, CYP19A1, AKT1, MIF, PSEN2, PIK3CD, BACE1, RPS6KA3, MAPK3, PSEN1, CCND1, ESR2, CHRM1, CASP6, MTOR, PTGS1, ADRB2, CDK5, JAK3, PIK3R1
Column: Data_Sheet_1.xlsx-Table_S2-Unnamed_10
Caption: AD treatment were ultimately identified. The details of these 282 targets are provided in **Supplementary Table 1**  Click here for additional data file

Genes (31): DPP4, TYK2, ESR1, FABP3, ALOX5, HSPA5, HTR2A, CDK5R1, PSEN1, MAP2K1, APH1A, ALOX12, BACE1, RPS6KA3, LRRK2, WNT3A, PSENEN, FKBP1A, F2, ITGB1, CAMK2A, ADRB1, MPO, NOS2, CDK5, RELA, ADAM17, SHBG, PIK3CD, CYP19A1, EPHX1
Column: Data_Sheet_1.xlsx-Table_S2-Unnamed_11
Caption: AD treatment were ultimately identified. The details of these 282 targets are provided in **Supplementary Table 1**  Click here for additional data file

Genes (33): PTGER2, NOS2, ESR2, PIN1, PSEN2, BCHE, MAPK10, PARP1, PSEN1, BACE1, SIGMAR1, CDK5, CDC7, ACHE, CHRM2, ADORA2B, ESR1, AKT1, ADORA3, PIK3CD, PIK3R1, HTR2C, MIF, NOX4, FGF1, POLB, LRRK2, HMOX1, PSENEN, CCR5, ADRB2, CDK1, PIK3CB
Column: Data_Sheet_1.xlsx-Table_S2-Unnamed_12
Caption: AD treatment were ultimately identified. The details of these 282 targets are provided in **Supplementary Table 1**  Click here for additional data file

Genes (35): MAOA, GBA1, ALOX12, MAP2K1, CYP2D6, CYP19A1, PSEN1, PNP, MPO, BACE1, FABP3, P2RX7, PSENEN, FOLH1, ESR2, MAPK3, POLB, INSR, ADAM17, XDH, MIF, CDK5R1, PYGL, CCR5, ACHE, PSEN2, CHEK2, SLC6A3, CHRNA3, NOS2, PTGS1, ABCB1, PPARG, CDK5, PTGES2
Column: Data_Sheet_1.xlsx-Table_S2-Unnamed_13
Caption: AD treatment were ultimately identified. The details of these 282 targets are provided in **Supplementary Table 1**  Click here for additional data file

Genes (34): ABCB1, GLUL, JAK3, COMT, NOS2, INSR, CDK5R1, SHBG, BCHE, FAAH, CDK5, DRD1, ABL1, POLB, MCL1, BACE1, PSEN1, CYP19A1, MAOB, VEGFA, PIK3R1, PTGS1, CTSD, AR, SLC6A4, ALOX15, HK1, PSEN2, ALDH2, DRD4, MPO, PSMB5, ALOX5, PTGER2
Column: Data_Sheet_1.xlsx-Table_S2-Unnamed_14
Caption: AD treatment were ultimately identified. The details of these 282 targets are provided in **Supplementary Table 1**  Click here for additional data file

Genes (33): MIF, CDK5, PARP1, FABP3, RORA, CYP19A1, ADK, POLB, SIGMAR1, NOS2, ABCB1, ACHE, HSPA5, ALOX5, NOX1, HMOX1, BCHE, RXRA, MAOA, PTGER2, ESR1, CXCR2, DRD3, ACE, MAPK3, CDK1, SHBG, PSEN1, HSP90AA1, CASP6, TYK2, HSPA8, NOS1
Column: Data_Sheet_1.xlsx-Table_S2-Unnamed_15
Caption: AD treatment were ultimately identified. The details of these 282 targets are provided in **Supplementary Table 1**  Click here for additional data file

Genes (29): CDK2, BACE1, ALOX12, PIK3CD, POLB, PTGER2, MAPK3, CYP2D6, COMT, SIGMAR1, SHBG, PSEN2, ACHE, ESR2, CYP19A1, PIK3CB, ALOX5, FKBP1A, SLC6A3, MAOB, ESR1, MDM2, HTR1A, BCHE, CDC7, CDK1, ADORA3, PIN1, PON1
Column: Data_Sheet_1.xlsx-Table_S2-Unnamed_16
Caption: AD treatment were ultimately identified. The details of these 282 targets are provided in **Supplementary Table 1**  Click here for additional data file

Genes (32): DRD1, ESR1, CDK1, CYP2D6, CYP26B1, SHBG, TYMS, PARP1, DYRK1A, ALOX12, BCHE, SLC6A4, PTGS1, ALOX5, NOS2, MTNR1A, FGF1, SLC6A3, CDK5, PIK3CB, TBXAS1, ADRB1, PSEN1, CYP19A1, ALOX15, SIGMAR1, ICAM1, FAAH, HMOX1, ESR2, CTSC, PNP
Column: Data_Sheet_1.xlsx-Table_S2-Unnamed_17
Caption: AD treatment were ultimately identified. The details of these 282 targets are provided in **Supplementary Table 1**  Click here for additional data file

Genes (29): ALOX12, FAAH, BCHE, ADRB2, SLC6A3, TLR9, SLC6A4, LRRK2, CCR5, PARP1, ALOX15, DRD3, ESR2, FOLH1, ALOX5, SIGMAR1, ACHE, PSEN1, CXCR2, CTSB, RPS6KB1, PDE4D, AR, CD81, ESR1, VEGFA, DRD1, ECE1, FABP3
Column: Data_Sheet_1.xlsx-Table_S2-Unnamed_18
Caption: AD treatment were ultimately identified. The details of these 282 targets are provided in **Supplementary Table 1**  Click here for additional data file

Genes (30): BACE1, MMP3, MAOA, ALOX12, CCNT1, BCHE, F2, ALOX15, ALOX5, CDK1, ESR2, HSP90AA1, CBR1, ADAM17, TLR4, FAAH, DRD3, CHRNA3, ADK, APEX1, CYP19A1, PPARG, CD81, SLC6A4, SLC6A3, MIF, CDC25B, FKBP1A, CTSD, RORC
Column: Data_Sheet_1.xlsx-Table_S2-Unnamed_19
Caption: AD treatment were ultimately identified. The details of these 282 targets are provided in **Supplementary Table 1**  Click here for additional data file

Genes (30): FGF1, FABP3, FAAH, CSK, CYP19A1, CDK2, MAOB, GSK3A, SLC6A4, BACE1, COMT, ESR1, GRM2, ALOX15, TBXAS1, RORA, CNR2, CTSS, MIF, SSTR2, TYMS, CDK1, APEX1, CD81, MAPK14, HSPA5, ALOX5, SHBG, MPO, ABL1
Column: Data_Sheet_1.xlsx-Table_S2-Unnamed_20
Caption: AD treatment were ultimately identified. The details of these 282 targets are provided in **Supplementary Table 1**  Click here for additional data file

Genes (29): MAOA, SIGMAR1, CYP19A1, FKBP1A, CDK1, HTR2C, DPP4, ADORA3, DRD4, XDH, MPO, TYMS, HSP90AA1, BCHE, JAK3, EPHA3, MIF, PTGES, MMP2, ALOX5, MTNR1A, GLUL, RORA, ESR2, CFTR, PDE4D, FOLH1, NOS1, CD81
Column: Data_Sheet_1.xlsx-Table_S2-Unnamed_21
Caption: AD treatment were ultimately identified. The details of these 282 targets are provided in **Supplementary Table 1**  Click here for additional data file

Genes (29): NOS3, CDC25B, RASGRP3, PDE4D, KCNMA1, SQLE, NR1H3, OAT, HSP90AA1, HMOX1, HTR1A, CNR2, FKBP1A, CTSK, EDNRA, DAPK1, CYP19A1, PARP1, ADAM33, GRM2, ADORA3, MPO, POLB, ALOX5, TYK2, ESR1, HTR6, CDK1, MAOB
Column: Data_Sheet_1.xlsx-Table_S2-Unnamed_22
Caption: AD treatment were ultimately identified. The details of these 282 targets are provided in **Supplementary Table 1**  Click here for additional data file

Genes (31): SHBG, COMT, CACNA1B, PLA2G2A, OAT, PTGS1, LDLR, CCKBR, RORA, NR1H3, CCNT1, PARP1, HTR2A, ESR2, BCHE, CYP19A1, MTNR1A, PTGES, CDC25B, HSPA5, HSD17B1, POLB, PIN1, DRD4, LRRK2, HDAC9, MMP3, CFTR, DAPK1, CXCR2, AR
Column: Data_Sheet_1.xlsx-Table_S2-Unnamed_23
Caption: AD treatment were ultimately identified. The details of these 282 targets are provided in **Supplementary Table 1**  Click here for additional data file

Genes (26): RORC, MAOA, POLB, CHRNA3, FAAH, HTR6, PTGS1, NOS3, HTR1B, AR, SHBG, RORA, HTR2A, FABP3, PREP, DRD4, ESR2, SSTR2, PNP, ADORA3, SIGMAR1, CYP19A1, TYMS, NR1H3, CDC7, ESR1
Column: Data_Sheet_1.xlsx-Table_S2-Unnamed_24
Caption: AD treatment were ultimately identified. The details of these 282 targets are provided in **Supplementary Table 1**  Click here for additional data file

Genes (25): F2, SHBG, MAOA, MTNR1A, VEGFA, DPP4, PREP, ESR2, PTGES, ESR1, DYRK1A, NR1H3, HTR2C, DAPK1, MMP3, SLC6A3, GLUL, SIGMAR1, MAPK14, HEXA, PPARG, TSPO, PARP1, ADORA3, CYP19A1
Column: Data_Sheet_1.xlsx-Table_S2-Unnamed_25
Caption: AD treatment were ultimately identified. The details of these 282 targets are provided in **Supplementary Table 1**  Click here for additional data file

Genes (25): ADK, EPHX1, HTR6, MAOA, SLC6A3, PTGER2, AR, NR1H3, MIF, EPHB2, FAAH, SIGMAR1, SQLE, PTGES, RORC, PARP1, PTGS1, F2, HEXB, ESR2, SLC6A4, SHBG, ESR1, MAOB, HMOX1
Column: Data_Sheet_1.xlsx-Table_S2-Unnamed_26
Caption: AD treatment were ultimately identified. The details of these 282 targets are provided in **Supplementary Table 1**  Click here for additional data file

Genes (24): ADORA3, MTNR1A, MPO, QPCT, ASAH1, SLC6A4, ESR2, GRM2, HDAC5, JAK3, FKBP1A, F2, PTGS1, NR1H3, CDK2, LGALS3, PIN1, LRRK2, AR, MAOA, SLC6A3, EPHX2, PPARG, RXRA
Column: Data_Sheet_1.xlsx-Table_S2-Unnamed_27
Caption: AD treatment were ultimately identified. The details of these 282 targets are provided in **Supplementary Table 1**  Click here for additional data file

Genes (22): CACNA1B, POLB, PARP1, FKBP1A, PLG, PNP, PTGES, PLAU, JAK3, SHBG, P2RX7, HEXA, TYMS, GLUL, LGALS9, MAOA, HSP90AA1, ALOX5AP, SLC6A4, RXRA, MTNR1A, MPO
Column: Data_Sheet_1.xlsx-Table_S2-Unnamed_28
Caption: AD treatment were ultimately identified. The details of these 282 targets are provided in **Supplementary Table 1**  Click here for additional data file

Genes (21): NOS3, AR, PLG, TLR9, CCNT1, MAOB, HK2, PTGS1, RORA, HPSE, TYK2, RASGRP3, ST6GAL1, SIGMAR1, SHBG, CTSK, VEGFA, GABRA3, HTR1A, BTK, HMOX1
Column: Data_Sheet_1.xlsx-Table_S2-Unnamed_29
Caption: AD treatment were ultimately identified. The details of these 282 targets are provided in **Supplementary Table 1**  Click here for additional data file

Genes (23): MPO, HTR1B, HEXB, JAK3, LRRK2, PARP1, SLC6A3, SLC6A4, GBA1, CDK2, ADK, NEK6, SIGMAR1, CCL5, CD81, MAOA, FLT1, ADORA3, AR, VEGFA, PTGS1, SHBG, CREBBP
Column: Data_Sheet_1.xlsx-Table_S2-Unnamed_30
Caption: AD treatment were ultimately identified. The details of these 282 targets are provided in **Supplementary Table 1**  Click here for additional data file

Genes (22): TYMS, SLC6A3, SIGMAR1, TYRO3, MPO, MAPK14, CDK2, LGALS3, HTR2B, RGS4, TLR9, PARP1, PTGES, NEK6, PLA2G2A, SHBG, TYK2, RORA, SLC6A4, EPHX1, MPG, NTRK1
Column: Data_Sheet_1.xlsx-Table_S2-Unnamed_31
Caption: AD treatment were ultimately identified. The details of these 282 targets are provided in **Supplementary Table 1**  Click here for additional data file

Genes (26): HSD17B1, TYMS, NR1H3, PDE10A, ADRA2A, PDE4D, MTNR1A, PPARG, ASAH1, ADRB3, PLA2G2A, RASGRP3, HDAC1, PARP1, TACR2, MPG, MIF, DPP4, CBR1, SLC6A4, SLC6A3, CD81, TTR, PLK4, PLG, LGALS9
Column: Data_Sheet_1.xlsx-Table_S2-Unnamed_32
Caption: AD treatment were ultimately identified. The details of these 282 targets are provided in **Supplementary Table 1**  Click here for additional data file

Genes (23): PARP1, FLT1, PPARG, MMP3, CDC25B, HSPA8, ICMT, SIGMAR1, JAK3, PLK4, ADORA3, VCP, CBR1, CREBBP, SLC6A4, AR, TYMS, CD81, PLG, SHBG, PTGES, ARG1, HPSE
Column: Data_Sheet_1.xlsx-Table_S2-Unnamed_33
Caption: AD treatment were ultimately identified. The details of these 282 targets are provided in **Supplementary Table 1**  Click here for additional data file

Genes (20): SHBG, PLA2G2A, DDX3X, STAT3, JAK3, TYK2, RORA, CCNT1, P2RX7, ADORA3, CTSL, SLC6A3, SIGMAR1, CDK2, CBR1, MCL1, CDC7, TTR, FLT1, MMP3
Column: Data_Sheet_1.xlsx-Table_S2-Unnamed_34
Caption: AD treatment were ultimately identified. The details of these 282 targets are provided in **Supplementary Table 1**  Click here for additional data file

Genes (19): HTR1B, TYK2, ITGB2, HEXA, AXL, RORA, PDE4D, PDGFRA, PTGES, PPARG, CCND1, JAK3, ADORA3, SLC6A3, ST6GAL1, CTSK, TTR, RPS6KA2, TYMS
Column: Data_Sheet_1.xlsx-Table_S2-Unnamed_35
Caption: AD treatment were ultimately identified. The details of these 282 targets are provided in **Supplementary Table 1**  Click here for additional data file

Genes (21): HSPA8, HEXB, CBR1, ADORA3, PLA2G7, OAT, TYK2, HTR2B, CTSL, ADRB3, AR, AXL, CDC7, PTGS1, MPG, PIK3CG, SLC6A4, RORC, PDE4D, CDK2, GABRA3
Column: Data_Sheet_1.xlsx-Table_S2-Unnamed_36
Caption: AD treatment were ultimately identified. The details of these 282 targets are provided in **Supplementary Table 1**  Click here for additional data file

Genes (21): RORA, TTR, LGALS3, HCRTR1, MAP3K14, ARG1, CTSC, DPP4, TLR9, JAK3, MMP3, PDE4D, NR1H3, PIK3CG, CREBBP, XDH, CDC25B, PIM2, GABRG2, CBR1, PLK4
Column: Data_Sheet_1.xlsx-Table_S2-Unnamed_37
Caption: AD treatment were ultimately identified. The details of these 282 targets are provided in **Supplementary Table 1**  Click here for additional data file

Genes (19): HPSE, SMO, NR1H3, ARG1, NPY5R, CTSB, GRM4, ADRA2A, PTGES, VCP, TYMS, FLT1, RORA, PYGL, LCK, XDH, MMP2, JAK3, ADORA3
Column: Data_Sheet_1.xlsx-Table_S2-Unnamed_38
Caption: AD treatment were ultimately identified. The details of these 282 targets are provided in **Supplementary Table 1**  Click here for additional data file

Genes (20): CDC7, RORC, MCL1, CDC25B, ASAH1, STAT3, PDE10A, FLT1, TACR3, TYK2, ODC1, AR, CDK2, ADORA3, GUSB, MMP2, ADORA2B, PTGES, MAP3K14, LCK
Column: Data_Sheet_1.xlsx-Table_S2-Unnamed_39
Caption: AD treatment were ultimately identified. The details of these 282 targets are provided in **Supplementary Table 1**  Click here for additional data file

Genes (18): GBA1, AXL, RPS6KB2, DAPK3, RORA, ALK, HEXA, PREP, STAT3, ADORA3, LCK, OAT, CDK2, CDC7, ADRB3, PYGL, MCL1, CYP24A1
Column: Data_Sheet_1.xlsx-Table_S2-Unnamed_40
Caption: AD treatment were ultimately identified. The details of these 282 targets are provided in **Supplementary Table 1**  Click here for additional data file

Genes (18): CTSS, CTSL, HTR3A, AR, PIK3CG, TBXAS1, PYGL, RPS6KA3, HEXB, ALK, GLO1, ADORA3, GABRA3, MMP3, MCL1, PTGES, PDE10A, RORC
Column: Data_Sheet_1.xlsx-Table_S2-Unnamed_41
Caption: AD treatment were ultimately identified. The details of these 282 targets are provided in **Supplementary Table 1**  Click here for additional data file

Genes (17): LGALS3, CRHR1, HTR2B, PIK3CG, ADORA3, GUSB, NR1H3, PTGES, MAPK11, CDC7, PYGL, RORC, CTSB, CCND1, GLO1, SPHK2, AR
Column: Data_Sheet_1.xlsx-Table_S2-Unnamed_42
Caption: AD treatment were ultimately identified. The details of these 282 targets are provided in **Supplementary Table 1**  Click here for additional data file

Genes (17): PREP, CRHR1, PYGL, NR1H3, AR, CCND3, EPHX2, ADORA3, PIK3CG, HDAC1, PDE10A, PRF1, HPSE, ITK, XDH, HSD17B1, TRPC3
Column: Data_Sheet_1.xlsx-Table_S2-Unnamed_43
Caption: AD treatment were ultimately identified. The details of these 282 targets are provided in **Supplementary Table 1**  Click here for additional data file

Genes (17): PER2, CRHR1, PPIA, PTGES, NR1H3, HSD17B1, MCL1, PREP, RORC, PIK3C2A, CDC7, HSPA8, AR, MMP2, GABRB2, CTSB, MAPKAPK2
Column: Data_Sheet_1.xlsx-Table_S2-Unnamed_44
Caption: AD treatment were ultimately identified. The details of these 282 targets are provided in **Supplementary Table 1**  Click here for additional data file

Genes (11): PDE10A, GBA1, NTRK2, LCK, TGFBR1, PTGES, AR, GABRG2, PREP, DAPK2, ALK
Column: Data_Sheet_1.xlsx-Table_S2-Unnamed_45
Caption: AD treatment were ultimately identified. The details of these 282 targets are provided in **Supplementary Table 1**  Click here for additional data file

Genes (12): HTR2B, PLA2G7, PIK3CG, AR, ALOX5AP, EDNRA, MCL1, ALK, TGFBR1, P2RX7, GLO1, CASP1
Column: Data_Sheet_1.xlsx-Table_S2-Unnamed_46
Caption: AD treatment were ultimately identified. The details of these 282 targets are provided in **Supplementary Table 1**  Click here for additional data file

Genes (11): ADORA2B, STAT3, PIK3CG, CTSK, GLO1, FEN1, CCNE1, HSD17B1, PYGL, PDE10A, PTGES
Column: Data_Sheet_1.xlsx-Table_S2-Unnamed_47
Caption: AD treatment were ultimately identified. The details of these 282 targets are provided in **Supplementary Table 1**  Click here for additional data file

Genes (7): PIK3CG, AR, TSPO, MAPKAPK2, HSD17B1, IRAK4, HSPA8
Column: Data_Sheet_1.xlsx-Table_S2-Unnamed_48
Caption: AD treatment were ultimately identified. The details of these 282 targets are provided in **Supplementary Table 1**  Click here for additional data file

Genes (5): AR, EPHX1, PTGES, TBXAS1, ALK
Column: Data_Sheet_1.xlsx-Table_S2-Unnamed_49
Caption: AD treatment were ultimately identified. The details of these 282 targets are provided in **Supplementary Table 1**  Click here for additional data file

Genes (168): MAPK10, MAPK3, MCL1, PPIA, HTR2A, DYRK1A, MAOB, CTSD, GUSB, POLB, ACHE, TGFBR1, DAPK2, NOS1, RELA, EPHB2, LGALS9, DDX3X, CDK5R1, ICAM1, ITGB2, ABL1, TNFRSF1A, MTOR, TSPO, CCNT1, PTGES, APP, CD38, CCND3, CHRM1, DAPK3, CTSC, GSK3A, TYRO3, CTNNB1, ADAM17, CD81, CCR2, ERN1, AKT1, BTK, ASAH1, PSENEN, CNR2, PPARG, CSK, BACE1, MAP3K12, NTRK1, NEK6, CHRNA3, EIF2AK3, MPO, NOX4, NOS2, COMT, MME, TLR9, VEGFA, RPS6KA3, PTGS2, HSPA5, CCND1, STAT3, ADRA2A, ADRB2, MAPT, MAPK14, CSNK2A1, PIK3CA, PIK3CB, PIN1, ALOX15, GRM4, NR1H3, CAMK2A, PIK3CG, AXL, ACE, CHRM5, RAF1, DRD4, CDK2, GAPDH, SIGMAR1, ITK, CASP1, FLT1, MAPK9, CDK1, ALOX5, CASP8, APH1B, JAK3, CCR5, ALOX12, FGF1, MAPK1, BCL2L1, NTRK2, BCHE, APH1A, GBA1, HDAC1, DAPK1, CCR1, TLR4, F2, CCL5, MAPKAPK2, PARP1, LCK, RPS6KB2, FKBP1A, PSEN2, CDC25B, TNF, CTSS, MAP2K1, RPS6KA2, HTR2B, HEXB, CTSL, LRRK2, ALOX5AP, ARG1, CHUK, CASP3, ALK, NOS3, NOX1, CTSK, GABRB2, BRAF, EPHA3, PSEN1, GRM5, LGALS3, NCSTN, HSP90AA1, INSR, ADAM10, CALM1, HEXA, CHRM3, CASP7, PDGFRA, CTSB, WNT3A, CHRNA7, CDK5, CDC7, NAE1, PIM2, MIF, HMOX1, CSNK2A2, IL6, MAPK8, CHEK2, GSK3B, ROCK2, IKBKB, MEN1, TYK2, PDE4D, RPS6KB1
Column: Data_Sheet_1.xlsx-Table_S3-Table_S3_Summarizes_targets_for_AO_phytochemicals_regulating_anticholinesterase_activity_tau_phosphorylation_tau_degradation_neuroinflammation_and_neuron_death
Caption: AD treatment were ultimately identified. The details of these 282 targets are provided in **Supplementary Table 1**  Click here for additional data file

Genes (13): PSEN2, PSEN1, NCSTN, GAPDH, NAE1, APH1A, ADAM10, APH1B, PSENEN, APP, ADAM17, BACE1, MME
Column: Data_Sheet_1.xlsx-Table_S3-Unnamed_2
Caption: AD treatment were ultimately identified. The details of these 282 targets are provided in **Supplementary Table 1**  Click here for additional data file

Genes (105): CDC25B, CDK5R1, PPIA, TYK2, MIF, PPARG, HSP90AA1, EPHA3, WNT3A, ITK, F2, CD81, IKBKB, BRAF, MAPK9, DAPK3, EIF2AK3, CDK2, FGF1, IL6, ICAM1, TLR9, JAK3, HTR2A, RPS6KA2, DRD4, GRM5, RAF1, TNFRSF1A, ABL1, PDGFRA, FKBP1A, PIK3CG, NEK6, DAPK2, TYRO3, PIM2, CSNK2A2, PIK3CA, TLR4, CSK, LCK, CHEK2, PDE4D, AKT1, NTRK1, GSK3A, PTGS2, TGFBR1, AXL, RPS6KB1, ROCK2, RPS6KA3, PSEN1, MEN1, CCL5, ADRA2A, ADRB2, MTOR, INSR, MAPT, CAMK2A, NOX4, RPS6KB2, DDX3X, PIK3CB, CDK5, DYRK1A, CDK1, CHUK, NOS1, HTR2B, VEGFA, MAPK1, CCND3, ACE, LRRK2, ALK, MAPK14, APP, EPHB2, FLT1, MAP3K12, CDC7, MAPKAPK2, MAP2K1, LGALS3, ITGB2, CALM1, TNF, HDAC1, GBA1, CHRNA3, CCND1, DAPK1, ERN1, GSK3B, CSNK2A1, NTRK2, ADAM17, CASP3, MAPK3, CCNT1, MAPK8, BTK
Column: Data_Sheet_1.xlsx-Table_S3-Unnamed_3
Caption: AD treatment were ultimately identified. The details of these 282 targets are provided in **Supplementary Table 1**  Click here for additional data file

Genes (11): HEXB, CTSB, HEXA, CTSK, CTSD, GUSB, GBA1, CTSS, CTSL, CTSC, ASAH1
Column: Data_Sheet_1.xlsx-Table_S3-Unnamed_4
Caption: AD treatment were ultimately identified. The details of these 282 targets are provided in **Supplementary Table 1**  Click here for additional data file

Genes (47): ICAM1, IL6, CASP8, ABL1, MAPK14, MAPK3, ADAM17, TSPO, HDAC1, RELA, BRAF, CASP1, CCR1, TNF, MPO, CCL5, ALOX5, AKT1, MAOB, CHUK, RAF1, CCR5, ALOX15, ARG1, MAPKAPK2, NOS3, NOX1, NOX4, COMT, MAPK1, NOS1, AXL, CCR2, CNR2, CASP3, PTGES, TLR4, ALOX5AP, NR1H3, LGALS9, MAP2K1, MAPK8, RPS6KA3, CD38, ALOX12, NOS2, PTGS2
Column: Data_Sheet_1.xlsx-Table_S3-Unnamed_5
Caption: AD treatment were ultimately identified. The details of these 282 targets are provided in **Supplementary Table 1**  Click here for additional data file

Genes (56): CASP3, NAE1, NTRK1, CHRM1, HMOX1, CHRM5, TLR4, MAPK8, POLB, SIGMAR1, AKT1, PSEN1, MAPK3, LRRK2, ITGB2, MAPT, TNFRSF1A, APP, STAT3, GRM4, CDK5, GSK3A, CHRNA7, HDAC1, GRM5, WNT3A, MAPK9, GABRB2, ABL1, CASP8, MTOR, CDK5R1, PIK3CA, MCL1, TYRO3, GAPDH, BACE1, GBA1, CASP7, PIN1, HSPA5, AXL, EIF2AK3, PARP1, DAPK1, GSK3B, MAPK10, BCL2L1, CHRM3, MAPK1, NCSTN, ERN1, NTRK2, TNF, CCL5, CTNNB1
Column: Data_Sheet_1.xlsx-Table_S3-Unnamed_6
Caption: AD treatment were ultimately identified. The details of these 282 targets are provided in **Supplementary Table 1**  Click here for additional data file

Paper: PMC9749063
